Source: Rummagene, which extracts columns of genes from supplementary tables. Genes are given as human symbols even where the study used another organism, and not in the table's order.

Genes (16): CTLA4, CD69, PTPN22, UBASH3A, SIRPG, INS, BACH2, SH2B3, ERBB3, SKAP2, IL2, IFIH1, IL10, CTSH, IL27, IL2RA
Column: dcs152003.nxml--Unnamed_0
Caption: The significant associations with T1D-associated SNPs for the seven autoantibodies are shown in **Table 1**  Significant autoantibody associations at T1D risk lociLocusPTPN22IL10IFIH1CTLA4IL2HLABACH2SKAP2IL2RAINSCD69ERBB3SH2B3CTSHIL27SIRPGUBASH3A

Paper: PMC4582910
